Gene lists read by software from the paper's tables and supplementary files (Rummagene). Names were converted to human gene symbols, whatever the organism studied; row order is not kept.

Genes (15): WNT3A DVL3 DVL1 COL10A1 SMAD3 LEF1 GAPDH WNT5A SMAD4 NLK LRP6 DKK1 DVL2 FZD10 TCF7
Column: main.nxml-Table_2-Gene

Genes (12): IL6 JUN FGF2 MAP3K7 SOX9 CCN4 ACAN COMP VEGFA RUNX2 FOSL1 COL1A1
Column: main.nxml-Table_2-Sequence_5_-3_1

Genes (51): MMP8 DHRS3 TGFB3 ELN COL3A1 LAMP3 SOX9 PPARG B3GALT2 HMGA2 FOSL1 HAPLN3 SYT7 IGSF10 IDH1 PLXNA4 CCN4 DIO2 RAB7B NLK MYC C3 COL1A1 PTGIS TCF7 DKK1 FZD5 CDCP1 WNT2B WNT5A OLR1 CTNNBIP1 COL4A1 BMP2 PPM1L FZD4 SMAD3 NDUFS5 PDGFD TMEM158 SPARC HIF1A AMBRA1 VEGFA FGL2 ACTA2 SMAD4 MMP1 SPP1 LUM PTPRQ
Column: mmc1.docx-0-Table_SFigure_11_Differential_Genes_Expressed_in_hBMSCs_Treated_with_Mg_100_µg_mL_for_t_3_Days_4

Paper: PMC11647666
